Paper: PMC3709748
Gene lists read by software from the paper's tables and supplementary files (Rummagene). Names were converted to human gene symbols, whatever the organism studied; row order is not kept.

Column: ijms-14-11560.nxml--Gene_Symbol
Caption: Up-regulated genes found in dataset GSE29174. There are 437 up-regulated genes in this list. Q-values reported by SAM were 0 for all genes in this listCOL10A1HIST1H1DHIST1H4BS100PCOL11A1CXCL10CXCL9CREBBPADAMDEC1ULK4PRR11TET2RRM2IFIT2TDO2DDX6C10orf118GCC2SPP1GOLGA4NUF2KIF20AMELKCEP55AKAP9AIM2ANLNSPTBTTKRAD51AP1LYZRIF1CCNB1RSAD2FAM83DCLEC7ASMC4MAD2L1PBKCDC20NOLC1EVI2BANKRD36CKS2CCR1CCNA2UHMK1STAG1BCL2A1HJURPTREM1LCLAT1GJB2SKILSAMD9LIGSF6FN1BUB1CENPABIRC5NUSAP1ASPMCENPFRNF168PTTG1RGS1UBE2TTPX2MMP12CDK1LRRCC1CLEC2DSMAD5EVI2AUSP37EMBMAP1BDLGAP5KIAA0101PARP14FCGR3BCCNE2HLA-DQA1BPNT1PRRG4TNFSF13BSMARCA5CTHRC1IFI16CTSSMTHFD2SCYL2PHACTR2EPSTI1NCAPGDCAF13CDKN3SHCBP1C1orf96STAT1ATF7IPSQLEESCO2RPAP2KIF23NEK2POSTNMORC3TOP2ANDC80TCERG1KIAA1524SMG1CXorf21PCNAMLF1IPANKRD11POLHBUB1BNBPF11IWS1TMTC3NEMFMGAT4APGM3GPD2FAM211BCXCR4CASC5ATF6ZNF43CD68TPM4KIF2CHSPH1C9orf3ECT2DBTART5HOXC11LRRC58GPSM2HINT3GOLIM4CENPNSULF1VMP1ZBED4HIP1GTSE1HELBPOLKDNAJC3HLTFRABGAP1LATP6V1C1KIFC1UBR1HILPDAMRPL13C6orf115C1orf135CEP350GINS4SLC25A32ASF1BTMF1NSRP1SWAP70SRP9FANCIWDFY1HAUS2PDS5BPMM2UBE2CERC1C4orf50XPOTDONSONHHIPITSN1PYCARDZC3H11AHMGB3IFI30ODF2LF2RL2PRRC2CC20orf94ORC6ATP8B1C1orf9SPC25BIRC8IL18GBP5CHST11CDCA3PTTG2MST4DBF4AFF4SPAG5CDCA8NOP58HSD17B7FCGR1AUSP15MED1DPM1SRP72PTBP3BORATIA1G2E3FCGR2BLIMS1CAPZA1CHORDC1ASLUBQLN1BLZF1TTC35ZWILCHMSR1PSMD14TNFSF15DIAPH3SUV39H2DEPDC1BACTR2ZNF292ELL2GPR65NCAPHH2AFZCCAR1WWTR1ZBTB41PAX6MDM2KIF4AAURKBZNF800AGGF1LARP4BFAM49BFCF1EFR3ACBX5PRRX1ACTR3ZNF267HSPA13KIF11CD3GDDHD1ACP1CD46NCOA2GUF1SLC30A6SOAT1POLR2KNUDCD1XAF1PHF6TXNGKMAN1A2STAU1AZIN1SYTL2UBA3CD22PSMA4OSBPL2STK17BC16orf61HBS1LPNPT1SAT1UBCMEF2AEPT1USP38RAD1ZFP106PSMC6CCT5GNA13MYPOPTNFSF4C12orf5YPEL2DCAF16SLC46A1BAZ1AMETTL2ACKAP2FGD6PANX1ZBTB38TBC1D12CDC25CSLC50A1ATMKLHDC10TROAPEEF1E1UTRNBMP2KMOSPD2UGGT1HTRA4BET1WDR36AFF1SSR3UBE2NRECQLMYBL2ROCK1OTUD7AR3HDM1GPC4MRPL42OBFC2AKRASNIP7ZKSCAN1NUP50UBE2HYME1L1TTLL5AURKAKIAA0907FGL2SNX13SCAF11DNMT3APKMYT1DOPEY1TPD52L3SLC11A1TFB2MNCKAP1LNMD3ATP5C1ENTPD1PHF20L1PAK2ZMYM5DARS2HAT1TTLL7AKAP5HNRNPA2B1ZNF654TMCO1KIF18AASB14SETD5USP34ACSM1FBN2CD53RFWD3SEC24DSMG7UFL1PANK3UBQLN3STT3BGNB4RABGGTBCATSPERBSNRPGTNFRSF12AKIF14EFHA2AIFM1ATP2A2PDXDC1TMSB4XSLC16A3ATAD2BLRCH1MEIS2CSNK2A1PHC3SPATA25AGTR2CPSF2SLC12A9CYP11B1PRRC1MKI67TAF1BTMEM165FCGR2AUBE2NLTRPM5HELLSXIAPTMEM184CEZH2ANKRD17C1orf131GAL3ST2UBR3FOXD4LEO1THOC2B3GALNT2MLL3PSMC2ZNRF4SP3HUWE1HNRNPA3UXS1CSNK1A1LCKAP2LFNDC1UBE2L3HSPE1KLHL24FOXG1F11RMYL12APAWRSICDH11ZC3H7ARSRC1
Genes (435): SMG1 CENPN ATP6V1C1 PBK CLEC2D HELB UFL1 PRRC2C STAU1 HBS1L ASB14 DPM1 GPD2 NSRP1 WDR36 PANK3 SYTL2 SELENOI FCF1 FCGR3B MEF2A GPSM2 YPEL2 ESCO2 EFR3A ATM GJB2 H1-3 SLC25A32 ASPM MDM2 G2E3 KIF11 CATSPERB MYBL2 NUP50 CAPZA1 YME1L1 SCYL2 SP3 STK26 UBE2L3 COL10A1 PTTG1 GPR65 DIAPH3 EPSTI1 IWS1 EMC2 CCT5 PGM3 ORC6 USP37 MRPL42 GPC4 SPATA25 XPOT IFI30 LRCH1 ZNF43 KIF20A LRRC58 SLC12A9 AZIN1 PHC3 MAP1B R3HDM1 SRP9 KMT2C MOSPD2 TASL ACP1 PRRC1 EMB CCNB1 ERC1 AGGF1 HJURP ANKRD11 MMP12 NUF2 RPAP2 PTBP3 ATAD2B CMC2 RRM2 RAD51AP1 UGGT1 SLX4IP FCGR2B AURKB ZBTB41 CXCL9 KLHDC10 PRRX1 CCAR1 KIFC1 CEP350 SLC50A1 HSPA13 TPD52L3 TFB2M CTHRC1 SACK1D SLC16A3 FANCI TMEM184C ENTPD1 AKAP9 HLTF KIF4A CENPF PSMC2 SPC25 CLEC7A CKAP2L NOLC1 MYPOP GAL3ST2 DDX6 UHMK1 SPAG5 CCDC186 CHORDC1 SNRPG SPP1 TPM4 CENPU DCAF16 STT3B PDS5B MICU3 PHF6 PSMD14 TMSB4X MEIS2 CCR1 DOP1A TNFSF15 CHST11 H2AZ1 CYRIB PHACTR2 CXCR4 CREBBP UXS1 IFI16 TIGAR FCGR1A STK17B ZNRF4 SRP72 FBN2 NEMF TTLL5 UBE2H SLC11A1 PKMYT1 CDK1 RIF1 ZNF654 KIF2C CPSF2 FOXG1 TXN ATF7IP BMP2K TPX2 ZNF800 AGTR2 OTUD7A GOLIM4 MYL12A CDH11 VMP1 TIA1 RECQL SPTB KNL1 CCSAP PRR11 PANX1 GNA13 AUNIP TTLL7 ACTR2 ODF2L CIP2A CD22 NOP58 SNX13 MRPL13 LYZ IGSF6 NUDCD1 CXCL10 CDCA3 SLC46A1 PHF20L1 HAUS2 DLGAP5 SWAP70 ASF1B MTHFD2 MAD2L1 CD46 DBF4 DEPDC1B ANKRD17 PMM2 MELK SSR3 AIFM1 NMD3 PSMC6 PAK2 FSAF1 ZC3H7A GOLGA4 HMGB3 NCAPG DARS2 TROAP AKAP5 ZBED4 ADAMDEC1 PDXDC1 RAD1 WDFY1 RSAD2 TMF1 SQLE MKI67 KLHL24 SUCO TNFSF13B UBA3 CYP11B1 TRPM5 H4C2 BORA GTSE1 PCNA BIRC5 XAF1 ZNF292 PNPT1 CBX5 ATP2A2 WWTR1 EVI2B FGD6 ABRACL DNMT3A POLH IFIT2 IL18 CSNK1A1L CDKN3 CCNE2 ATP5F1C GINS4 PRRG4 ACSM1 TMCO1 AFF1 LIMS1 C4orf50 UBC BPNT1 CTSS PSMA4 HNRNPA3 UBR1 HSPH1 CKAP2 NUSAP1 SHCBP1 CSNK2A1 SOAT1 CENPA B3GALNT2 MAN1A2 XIAP COL11A1 SAT1 UBE2C F2RL2 RNF168 ZKSCAN1 BUB1B USP15 TTK ZNF267 DCAF13 LCLAT1 UTRN ROCK1 SUV39H2 HINT3 AOPEP S100P FCGR2A BLZF1 PARP14 PAX6 NDC80 AURKA TNFSF4 CCNA2 F11R RABGGTB STAT1 GUF1 LRRC75B EVI2A NCOA2 LARP4B MSR1 HOXC11 METTL2A SEC24D SMC4 HSD17B7 UBR3 TREM1 NIP7 KIF23 KRAS STAG1 CDCA8 FGL2 SLC30A6 HHIP RGS1 ZMYM5 ASL NCAPH HELLS BAZ1A ELL2 HILPDA NEK2 POSTN HUWE1 HSPE1 ANLN TAF1B NCKAP1L TDO2 CDC25C TET2 ART5 USP34 UBQLN3 POLK ATF6 CD3G RSRC1 HAT1 GCC2 FOXD4 PYCARD UBQLN1 ANKRD36 ZWILCH EEF1E1 ACTR3 DONSON HIP1 GBP5 HLA-DQA1 GNB4 KIF14 NABP1 SMG7 NBPF11 USP38 RFWD3 DDHD1 SCAF11 ITSN1 POLR2K GK ULK4 TOP2A TBC1D12 THOC2 CDC20 CD68 AFF4 DNAJC3 BUB1 CKS2 UBE2N UBE2NL PAWR ZBTB38 BCL2A1 SETD5 MGAT4A SMAD5 PCLAF SI UBE2T SMARCA5 CD53 LRRCC1 ATP8B1 DBT MORC3 RABGAP1L MED1 BET1 ZNF106 SULF1 PTTG2 TMTC3 ZC3H11A TCERG1 FN1 CEP55 HTRA4 KIF18A ECT2 SKIL TNFRSF12A FNDC1 AIM2 OSBPL2 EZH2 LEO1 KHDC4 TMEM165 SAMD9L
